Source: Rummagene, which extracts columns of genes from supplementary tables. Genes are given as human symbols even where the study used another organism, and not in the table's order.

Genes (221): ABCA2, ABCA3, ABCA8, ABCB10, ABCB6, ABCB7, ABCB8, ABCC1, ABCC10, ABCC2, ABCC4, ABCC5, ABCC6, ABCC9, ABCD3, ABCD4, ABCF1, AQP1, ASIC1, ATP10D, ATP11A, ATP11B, ATP11C, ATP13A1, ATP13A2, ATP13A3, ATP13A5, ATP1A1, ATP1B1, ATP1B3, ATP2A2, ATP2B1, ATP2B4, ATP2C1, ATP6V0E1, ATP6V1D, ATP6V1F, ATP7A, ATP7B, ATP8B1, ATP8B2, ATP8B3, ATP9A, ATP9B, BSG, CACNA1A, CACNA1D, CACNB3, CACNG4, CACNG6, CATSPER3, CHRNA5, CLCN3, CLCN5, CLCN7, CLIC1, CLIC4, CUL5, CYBB, CYGB, DBNL, FXYD3, FXYD5, GABRB3, GAS6, GJC1, GLRB, GNB2, GTPBP4, HBB, HCN1, HCN2, HCN4, HTT, ITGAV, ITPR1, ITPR2, ITPR3, KCNC4, KCND3, KCNG3, KCNH7, KCNJ12, KCNJ14, KCNK5, KCNK6, KCNMA1, KCNMB4, KCNN4, KCNQ2, KCNQ4, KCNT2, KCTD1, KCTD10, KCTD13, KCTD14, KCTD15, KCTD18, KCTD2, KCTD3, KCTD5, KCTD6, KCTD7, KCTD9, LRP5, M6PR, MCOLN1, MCOLN2, MCOLN3, MIPEP, MTMR6, NCS1, NEDD4L, NUDT9, P2RX4, P2RX5, PKD1, PKD2, PKP2, PRKD2, PSEN1, RASA3, REST, SCN11A, SCNN1A, SCO2, SEC14L2, SEC61A1, SGK1, SGK2, SGK3, SLC10A3, SLC11A2, SLC12A2, SLC12A4, SLC12A6, SLC12A7, SLC12A9, SLC13A4, SLC15A4, SLC16A14, SLC16A2, SLC16A3, SLC16A5, SLC16A6, SLC17A5, SLC19A1, SLC19A2, SLC1A1, SLC1A4, SLC1A5, SLC20A1, SLC22A3, SLC22A4, SLC22A5, SLC23A2, SLC25A1, SLC25A10, SLC25A12, SLC25A13, SLC25A15, SLC25A16, SLC25A21, SLC25A22, SLC25A3, SLC25A32, SLC26A11, SLC26A2, SLC26A6, SLC2A1, SLC2A10, SLC2A11, SLC2A12, SLC2A14, SLC2A3, SLC2A6, SLC30A1, SLC35A1, SLC35A2, SLC35A3, SLC38A2, SLC3A1, SLC3A2, SLC43A2, SLC44A5, SLC46A1, SLC4A11, SLC4A2, SLC4A7, SLC5A3, SLC5A6, SLC67A1, SLC6A12, SLC6A6, SLC6A8, SLC7A1, SLC7A11, SLC7A5, SLC7A6, SLC7A8, SLC9A1, SLC9A6, SLC9A7, SLC9D1, SLCO1B3, SRI, TAP1, TAP2, TIMM44, TNFAIP1, TNPO1, TOMM40L, TPCN1, TPCN2, TRPC1, TRPM7, TRPM8, VDAC1, VDAC2, VDAC3, YWHAH
Column: pone.0160658.s002.xlsx-Sheet1-Gene_name
Caption: Human Extended Druggable Genome siRNA library which led to the identification 223 transportome genes (**S1 Table**)  List of transportome genes used for the screening on Mia PaCa-2 cells.(XLSX)  Click here for additional data file

Paper: PMC4975431
